Paper: PMC8340447
Source: Rummagene, which extracts columns of genes from supplementary tables. Genes are given as human symbols even where the study used another organism, and not in the table's order.

Column: 13148_2021_1129_MOESM1_ESM.docx-0-Overlapping_Gene
Caption: PCA was used to identify and remove ten outliers (Additional file **1**)  Additional file 1. Supplementary materials
Genes (59): CDIP1 SERPINE2 RRAS2 FHAD1 H6PD STX8 ANK3 NFIC C5orf46 CLDN11 DPP9 SH3PXD2B GLIS3 DPPA4 CNTNAP2 LONRF1 THADA KIF3B SPEN UBALD1 SLC16A12 PELI2 ZCCHC14 ITGB6 KRT7 CBX8 MCC TPGS2 MYO16 SHC3 HIVEP3 TGFB2 SMIM12 MYEOV NAV2 HNF1B KHDRBS3 PIK3C2G PPM1H ANKRD55 GNG7 CCDC192 TOLLIP WBP1L SLC39A11 KCTD1 MYO1E IL15RA MALRD1 SLX4IP CNTN4 HSF2BP VAC14 PNKD ZNF365 C1orf198 POU6F2 ZFPM2 SREBF1

Column: 13148_2021_1129_MOESM1_ESM.docx-2-ENS_ID
Caption: PCA was used to identify and remove ten outliers (Additional file **1**)  Additional file 1. Supplementary materials
Genes (14): DBF4B CD24 CD72 TRAPPC13 PTPRT ZG16 GOT1 CARMIL3 ZMAT3 MDM2 MPZL2 PDCD10 ADGRV1 MUC12

Column: 13148_2021_1129_MOESM1_ESM.docx-2-Gene_Name
Caption: PCA was used to identify and remove ten outliers (Additional file **1**)  Additional file 1. Supplementary materials
Genes (15): MUC12 TRAPPC13 ADGRV1 ZG16 MPZL2 CARMIL3 CD72 PDCD10 PTPRT ZNF117 CD24 DBF4B GOT1 ZMAT3 MDM2
